Paper: PMC12832296
Gene lists read by software from the paper's tables and supplementary files (Rummagene). Names were converted to human gene symbols, whatever the organism studied; row order is not kept.

Column: Table_1.XLSX-Tabelle1-Unnamed_2; Table_1.XLSX-Tabelle1-Unnamed_3; Table_1.XLSX-Tabelle1-Unnamed_4
Genes (56): ANKRD12 CCDC186 CCDC88A CD34 CILP CLEC2D COL2A1 COL3A1 COXFA4L2 DLK1 EIF2S3B ELN EPO F10 FIBCD1 FILIP1L FSIP2 GGT5 GOLGA8B GRPR HK2 HSPB8 HTR3A ICAM1 IFITM1 IGFBP4 ITIH2 KCNE4 LCN1 LEFTY2 LGALS3 LRRIQ1 MAMDC2 MATR3 MFAP4 MUC5AC NEUROD2 NKX3-2 PCSK1 PGM5 PLEKHB1 POTEF RGPD2 SEC14L6 SGPP2 SLC2A14 SPOCK2 SUSD2 TIMP4 TNFSF15 TPH1 TRH TTC6 ZNF100 ZNF292 ZNF432
